Paper: PMC10081357
Gene lists read by software from the paper's tables and supplementary files (Rummagene). Names were converted to human gene symbols, whatever the organism studied; row order is not kept.

Column: nihpp-rs2572736v1.nxml--Gene
Genes (11): BMAL2, DENND5B, ERGIC2, ETFBKMT, FAR2, INTS13, PPFIBP1, REP15, STK38L, TM7SF3, TMTC1
